Paper: PMC9437208
Gene lists read by software from the paper's tables and supplementary files (Rummagene). Names were converted to human gene symbols, whatever the organism studied; row order is not kept.

Column: Table5.XLSX-Tibialis_Upregulated-TF
Caption: Click here for additional data file
Genes (122): AEBP1, AHRR, ALX1, ALX4, ATOH8, BNC2, CEBPD, CREB3L1, CREB3L2, CSRNP3, DACH1, DUXA, EBF2, EN2, EPAS1, ESR1, FERD3L, FOXC1, FOXC2, FOXD1, FOXF1, FOXG1, FOXL1, FOXM1, FOXS1, GATA3, GATA4, GLI2, GLI3, GLIS1, GLIS2, GLIS3, HAND1, HEY1, HEYL, HIC1, HIF1A, HMGA2, HOXB1, HOXC4, HOXC5, HOXC6, HOXC8, IRX1, LHX9, MEIS1, MEOX2, MKX, MYF5, MYOD1, MYOG, NANOG, NFATC4, NR2F2, NR3C1, OSR1, OSR2, PAX3, PAX7, PITX2, POU3F2, POU3F4, POU4F1, POU5F1, PRDM16, PRDM5, PRDM6, PRRX1, PRRX2, RARB, RFX8, RUNX2, SALL4, SETBP1, SHOX2, SIM1, SIX1, SIX2, SKIL, SMAD4, SMAD9, SNAI2, SOX1, SOX2, SOX9, SP7, ST18, TBX18, TBX20, TBX3, TBX5, TCF12, TCF21, TCF3, TCF4, TCF7L1, TCF7L2, TEAD1, TEAD3, TET1, TP53, TP63, TSHZ2, TSHZ3, TWIST1, TWIST2, ZEB1, ZFHX3, ZFHX4, ZFP28, ZNF208, ZNF217, ZNF248, ZNF423, ZNF436, ZNF469, ZNF521, ZNF608, ZNF618, ZNF711, ZNF827, ZSCAN23

Column: Table5.XLSX-Tibialis_Downregulated-TF
Caption: Click here for additional data file
Genes (155): ARGFX, ARID5B, BACH2, BCL6B, BHLHE41, BRF2, CEBPG, CHCHD3, CLOCK, CTCF, CTCFL, DMRT2, DPF3, DPRX, E2F6, E2F8, EGR1, ELF1, EN1, ERG, ESR2, ESRRA, ESRRB, ETS1, ETV4, FLI1, FOXJ3, FOXK2, FOXO1, FOXP2, GATA4, GBX1, GTF2IRD1, GTF3A, HBP1, HMGN3, HNF4A, HNF4G, HOXA10, HOXA4, HOXA7, HOXC10, HOXC9, HSF2, KCMF1, KLF1, KLF10, KLF13, KLF9, LBX1, MAF, MAFA, MAFG, MAX, MAZ, MEF2C, MEF2D, MESP1, MITF, MLXIP, MTERF3, MXI1, MYCN, MYF5, MYF6, MYNN, MYOD1, MYOG, NEUROG1, NFATC1, NFATC3, NFE2, NFE2L1, NFIC, NFIX, NR2F1, NR2F2, NR2F6, NR4A3, NRF1, NRL, PAX1, PAX3, PAX7, PHF20, PITX2, PITX3, PPARA, PREB, RARA, REPIN1, REXO4, RORC, RXRG, SATB1, SIX1, SIX2, SIX4, SLC2A4RG, SNAI1, SNAI2, SOX17, SOX18, SOX6, SREBF2, TAL1, TAL2, TBX1, TBX15, TBX20, TBX5, TCF12, TCF15, TCF24, TCF3, TEAD4, TFAP2C, THAP1, THAP11, THAP4, THAP7, USF1, USF3, YBX3, ZBED1, ZBTB16, ZBTB43, ZBTB44, ZBTB47, ZBTB7A, ZEB1, ZFP3, ZFX, ZHX1, ZHX2, ZKSCAN1, ZNF175, ZNF232, ZNF32, ZNF366, ZNF41, ZNF423, ZNF511, ZNF556, ZNF579, ZNF592, ZNF672, ZNF703, ZNF768, ZNF774, ZNF784, ZNF843, ZNF853, ZNF865, ZSCAN10

Column: Table5.XLSX-Frontal_cortex_Upregulated-TF
Caption: Click here for additional data file
Genes (426): ADNP, AEBP1, AHR, AHRR, AKNA, ALX4, ARID2, ARID3A, ARID3B, ARID5A, ARNT, ASCL2, ATF1, ATF2, ATF3, ATF6, ATF6B, ATF7, ATOH8, BACH1, BACH2, BARX1, BATF, BATF2, BATF3, BCL11A, BCL6, BCL6B, BHLHE40, BHLHE41, BMAL1, BNC2, CCDC17, CDC5L, CDX2, CEBPA, CEBPB, CEBPD, CEBPE, CEBPG, CHCHD3, CLOCK, CREB1, CREB3, CREB3L1, CREB3L2, CREB5, CREBL2, CREM, CSRNP1, CUX1, DBP, DDIT3, DMRTA1, DNTTIP1, DUXA, DZIP1, E2F1, E2F2, E2F3, E2F4, E2F6, E2F7, EBF1, EGR1, EGR2, EGR3, ELF1, ELF3, ELF4, ELK3, ELK4, EOMES, EPAS1, ERG, ESR1, ESR2, ETS1, ETS2, ETV3, ETV4, ETV5, ETV6, ETV7, FLI1, FOS, FOSB, FOSL1, FOSL2, FOXA1, FOXA2, FOXB1, FOXC1, FOXC2, FOXD1, FOXF1, FOXF2, FOXJ2, FOXK2, FOXL1, FOXM1, FOXN2, FOXO1, FOXO4, FOXP1, FOXP3, FOXS1, GATA1, GATA2, GATA3, GATA4, GATA6, GCM1, GFI1, GFI1B, GLI3, GLIS1, GLIS2, GLIS3, GLMP, GRHL2, GTF2B, GTF2IRD1, GZF1, HBP1, HES1, HES4, HES7, HEYL, HHEX, HIC1, HIF1A, HIF3A, HINFP, HIVEP3, HLX, HMBOX1, HMGA2, HNF1B, HNF4G, HOXA2, HOXA3, HOXA4, HOXA9, HOXB2, HOXB3, HOXB4, HSF1, IKZF1, IKZF3, IRF1, IRF2, IRF3, IRF4, IRF5, IRF7, IRF8, IRF9, IRX1, IRX2, ISL2, JAZF1, JDP2, JUN, JUNB, JUND, KLF10, KLF13, KLF2, KLF3, KLF4, KLF5, KLF6, KLF7, KLF9, L3MBTL3, LHX2, LHX4, LTF, LYL1, MAF, MAFB, MAFF, MAFG, MAFK, MAX, MBD2, MBD4, MBD6, MECOM, MEF2A, MEF2B, MEF2C, MEIS1, MEIS2, MEOX1, MKX, MLX, MNT, MSC, MTF1, MXD1, MXD3, MYB, MYBL1, MYBL2, MYC, MYCL, MYNN, MYOG, NAIF1, NANOG, NANOGP8, NFATC1, NFATC2, NFATC4, NFE2, NFE2L2, NFIC, NFIL3, NFKB1, NFKB2, NFYA, NFYB, NFYC, NHLH1, NME2, NR0B1, NR1H2, NR1H3, NR2F2, NR2F6, NR3C1, NR4A1, NR4A2, NR4A3, NRF1, ONECUT1, OSR1, OSR2, OTX1, PAX5, PAX6, PBX2, PBX3, PBX4, PGR, PHF21A, PKNOX1, PLSCR1, POU2F1, POU2F2, POU5F1, POU5F1B, PPARD, PPARG, PRDM1, PRDM14, PRDM16, PRDM6, PROX1, PRRX1, PRRX2, RAG1, RARA, RARG, RBCK1, RBPJ, REL, RELA, RELB, REST, RFX5, RFX8, RLF, RUNX1, RUNX2, RUNX3, RXRA, SALL4, SCAND3, SCML4, SKIL, SMAD1, SMAD3, SMAD4, SMAD5, SNAI1, SNAI2, SNAI3, SOX13, SOX17, SOX18, SOX2, SOX4, SOX6, SOX7, SOX9, SP1, SP100, SP110, SP140, SP140L, SP2, SP4, SPI1, SPIC, SRF, STAT1, STAT2, STAT3, STAT4, STAT5A, STAT5B, STAT6, TAL1, TBP, TBX18, TBX2, TBX21, TBX3, TBX4, TBX5, TCF12, TCF21, TCF3, TCF7, TCF7L1, TCF7L2, TEAD1, TEAD2, TEAD3, TEAD4, TET2, TFDP1, TFE3, TFEB, TFEC, TGIF1, TGIF2, THAP10, THAP11, TIGD3, TLX1, TP53, TP63, TRAFD1, TRERF1, TSHZ2, TSHZ3, TWIST1, TWIST2, USF1, VDR, VENTX, YY1, ZBED1, ZBTB17, ZBTB21, ZBTB32, ZBTB33, ZBTB34, ZBTB48, ZBTB7B, ZC3H8, ZEB1, ZEB2, ZFHX3, ZGPAT, ZHX1, ZHX2, ZIC3, ZKSCAN1, ZNF101, ZNF175, ZNF18, ZNF207, ZNF217, ZNF230, ZNF24, ZNF267, ZNF276, ZNF318, ZNF319, ZNF331, ZNF335, ZNF341, ZNF350, ZNF354A, ZNF354B, ZNF362, ZNF384, ZNF385A, ZNF385D, ZNF394, ZNF395, ZNF396, ZNF429, ZNF438, ZNF460, ZNF462, ZNF467, ZNF469, ZNF521, ZNF524, ZNF532, ZNF552, ZNF581, ZNF586, ZNF589, ZNF641, ZNF655, ZNF672, ZNF687, ZNF701, ZNF710, ZNF746, ZNF75A, ZNF761, ZNF787, ZNF792, ZNF80, ZNF805, ZNF827, ZNF831, ZSCAN16

Column: Table5.XLSX-Frontal_cortex_Downregulated-TF
Caption: Click here for additional data file
Genes (7): BHLHA9, EMX1, FEV, PHOX2A, POU6F2, SOHLH1, TBR1

Column: Table5.XLSX-Heart_Upregulated-TF
Caption: Click here for additional data file
Genes (114): ALX1, ARGFX, BRF2, CASZ1, CEBPG, CHCHD3, CREB1, DMRT2, DPF3, DPRX, E2F1, E2F6, E2F8, ESR1, ESRRA, ESRRB, ESRRG, FOXN3, GATA4, GBX1, GBX2, GLYR1, GTF3A, HEY2, HEYL, HMG20A, HMGN3, HOXA10, HOXC10, HSF2, HSFX1, KLF1, KLF9, LBX1, MAFA, MEF2A, MEF2C, MEF2D, MITF, MLX, MTERF3, MYC, MYF5, MYF6, MYOD1, MYOG, NEUROG1, NFATC1, NFE2L1, NFIC, NR1D2, NR4A3, NRL, PAX7, PITX2, PITX3, PPARA, PREB, RBPJ, REPIN1, RORC, RXRG, SATB1, SCMH1, SIX1, SIX4, SNAPC5, SOX2, SOX6, SRF, STAT2, STAT3, TAL2, TBX1, TBX15, TBX20, TBX5, TCF12, TCF15, TCF24, TCF4, TEAD4, THAP4, THYN1, USF3, VEZF1, YBX3, ZBED1, ZBTB16, ZBTB43, ZBTB47, ZFP3, ZFPM2, ZHX2, ZKSCAN8, ZNF181, ZNF208, ZNF263, ZNF32, ZNF385B, ZNF41, ZNF480, ZNF511, ZNF556, ZNF579, ZNF584, ZNF629, ZNF672, ZNF768, ZNF772, ZNF774, ZNF784, ZNF843, ZNF865

Column: Table5.XLSX-Heart_Downregulated-TF
Caption: Click here for additional data file
Genes (55): ATOH8, BCL6B, DMRT2, EBF1, EBF2, EBF3, ELK3, EPAS1, ERG, ETS1, FLI1, FOXD4L5, GATA2, GSC, HIC1, HLX, JDP2, JUN, KLF2, KLF4, KLF7, LHX6, MAFF, MEOX1, MEOX2, MSX1, MTF2, NFIB, NR1H3, PLSCR1, PPARG, SCML4, SNAI1, SOX13, SOX17, SOX18, SOX2, SOX7, SP100, STAT5A, TAL1, TBX2, TBX4, TCF21, TCF4, TCF7L1, TFAP2C, TFEC, TSHZ2, ZBED3, ZNF117, ZNF324, ZNF366, ZNF548, ZNF792

Column: Table5.XLSX-CDM1_biceps_Upregulated-TF
Caption: Click here for additional data file
Genes (103): ARGFX, ASCL5, BACH2, BHLHE41, BNC2, BRF2, CHCHD3, DMRT2, DPF3, DPRX, E2F6, E2F8, EN1, ESRRA, ESRRB, FOXJ3, FOXN3, GATA4, GBX1, GTF2IRD1, GTF3A, HEYL, HMG20A, HOXA10, HOXA4, HOXA7, HOXC10, HOXC9, HSF2, HSFX1, KCMF1, KLF9, LBX1, MAFA, MAFG, MEF2A, MEF2C, MEF2D, MEOX2, MESP1, MITF, MLXIP, MYF5, MYF6, MYOD1, MYOG, NFATC1, NFE2L1, NFIC, NFIX, NR1D2, NR4A3, NRL, PAX3, PAX7, PITX2, PITX3, POU4F1, PPARA, RORC, RXRG, SATB1, SIM1, SIX1, SIX2, SIX4, SOX6, TAL2, TBX1, TBX15, TBX20, TBX5, TCF12, TCF15, TCF24, TEAD4, THAP4, USF3, YBX3, ZBED1, ZBTB16, ZBTB43, ZBTB44, ZBTB47, ZFP3, ZHX2, ZNF181, ZNF32, ZNF41, ZNF423, ZNF556, ZNF579, ZNF592, ZNF629, ZNF672, ZNF703, ZNF768, ZNF772, ZNF774, ZNF784, ZNF843, ZNF865, ZSCAN10

Column: Table5.XLSX-CDM1_biceps_Downregulated-TF
Caption: Click here for additional data file
Genes (135): AHR, ARID5A, ASCL2, ATF3, ATF6, BACH1, BATF, BATF2, BATF3, BCL6, BHLHE40, BMAL1, CEBPA, CEBPB, CEBPD, CEBPG, CLOCK, CREB5, CREM, CSRNP1, E2F3, EGR2, EGR3, ELF3, ELK3, EPAS1, ESR1, ESR2, ETS2, ETV3, ETV4, ETV7, FOS, FOSB, FOSL1, FOSL2, FOXD4L5, FOXP2, GATA2, GATA4, GRHL2, HBP1, HIF1A, HIVEP3, HLX, HNF4G, IKZF1, IRF1, IRF2, IRF5, IRF7, IRF9, JDP2, JUNB, JUND, KLF2, KLF4, KLF6, KLF9, LTF, MAFB, MAFF, MBD6, MSC, MTF1, MXD1, MYBL2, NFATC1, NFE2, NFE2L2, NFIL3, NFKB1, NFKB2, NR0B1, NR1H3, NR2F2, NR2F6, NR3C1, NR4A1, NR4A2, NR4A3, OSR2, PAX8, PGR, PHF21A, PLSCR1, POU2F2, PPARD, PPARG, RARA, RELA, RELB, RFX8, RUNX1, RXRA, SMAD3, SNAI1, SOX13, SOX17, SOX2, SOX6, SPI1, STAT1, STAT2, STAT3, STAT4, STAT5B, TAL1, TCF12, TCF21, TEAD4, TET2, TFE3, TFEB, TFEC, TGIF2, TIGD3, VDR, VENTX, ZBED2, ZBTB17, ZBTB34, ZBTB7B, ZNF175, ZNF230, ZNF267, ZNF319, ZNF331, ZNF354A, ZNF366, ZNF385A, ZNF467, ZNF641, ZNF710, ZNF746
